Paper: PMC11523075
Source: Rummagene, which extracts columns of genes from supplementary tables. Genes are given as human symbols even where the study used another organism, and not in the table's order.

Column: ci4c01459_si_001.pdf-0-S9
Genes (8): RPS13 RPS20 RPS15 RPS18 RPS16 RPS21 RPS17 RPS19
